Source: Rummagene, which extracts columns of genes from supplementary tables. Genes are given as human symbols even where the study used another organism, and not in the table's order.

Genes (1589): SLC3A2, DNAJA4, NDRG2, UQCR11, SBDS, SET, POLE4, IDH1, EIF2S1, HMGA1, GTPBP3, RPS8, RPS25, MYLK2, PARK7, ERC1, PPP4R2, ENAH, NUP54, ACLY, ANXA7, COL6A1, LYRM2, ITGB2, MARCKSL1, MYL1, VRK1, TMEM126A, RPS6KA3, DOCK7, RTN4, GSTK1, PRDX4, PDK2, FRMPD1, MAP2K6, KATNA1, USP4, PLP2, ATP2A2, YKT6, USP28, PRCP, SYNPO, USP47, TGFB1I1, SERPINA3, DCTN2, LSM4, SOAT1, CD2BP2, ARPP19, PIR, EIF5A, RPL38, CNBP, SPATS2L, XPO7, IGBP1, THBD, PHF6, PPIA, SRSF2, ACOX1, RPS21, SNX12, ISOC2, RPN2, MPC1, UNC45B, TECR, KRT7, PTGS1, VTI1B, CTNNBL1, NIF3L1, HNRNPLL, PSME1, GNA13, HMOX2, DNM2, MSH6, CSPG4, S100A4, NDUFB6, ERGIC1, SNX5, DLD, CKAP5, SNRNP70, TUBB, PROC, MED12, CFL1, FNBP1, SOD2, RPS2, NDUFB10, RCSD1, SPARC, LCN2, SLIRP, ACAD10, RPS12, PCNP, RAB11FIP2, YWHAB, SMYD3, KRT72, LAMTOR3, TOR1AIP2, YBX3, BASP1, ANAPC5, DPM1, ERP44, PRPSAP2, PIP4K2A, TBCD, EXOC4, EPPK1, UQCRFS1, RWDD1, UMPS, LYPD3, XRCC5, SUMO2, IDH2, XTBD1, PES1, AK3, LYPLA1, GPD1L, EIF3E, STAT2, PBK, TRIM56, PGK1, ADSL, RAB12, PANK4, ACSF3, NMT1, RAB6A, NOL6, ARL6IP1, PSAP, LOXL3, ARL8B, IKBIP, TEP1, ADK, RNF121, AP1M1, TTR, SLC6A9, MRPL17, BRIX1, PYGL, ARMC10, LRPPRC, TRIO, TMBIM6, CDKN2C, B2M, FKBP11, SYNPO2, AIF1, METTL14, MAPKAPK2, NIPSNAP1, EIF2B2, TRIM28, EDC4, AKR1C3, NUP210, DIP2B, SMARCA4, MYH7B, AAMDC, TMEM109, C1QBP, LAMTOR2, TUBGCP2, P4HB, DARS2, MGP, DNAJA1, ALOX5AP, AK4, NDUFA8, MOB4, BBS7, CCDC6, HMGB2, PROS1, BNIP2, NID1, GADD45GIP1, USP3, GPAA1, RECQL, OCIAD1, SGPL1, SCLY, DCN, CD248, ABCA9, CKS2, ALDH7A1, VPS8, ELANE, NUDT2, RRP7A, PF4, ITCH, CLTA, ING1, ACSL3, PHGDH, NDUFV1, SZRD1, STT3A, NPEPL1, RNPS1, MYH4, PDCD5, PPP2CB, OMD, VPS4A, GPHN, JAK1, SLC16A1, CYB5R1, MAVS, GTF2A2, DNAJB4, IK, S100A13, IDH3G, EIF4B, IDI1, MAPK12, STT3B, LRRFIP1, ISG15, HNRNPC, ZMYM2, TTC1, LUC7L2, MTR, GPC1, RSL1D1, RPL17, BMP1, SPTB, RGPD3, ACADVL, GNL3, NOC2L, NOP58, RBM28, HNRNPD, REPS1, OPA1, S100A10, HNRNPF, JUP, NDUFB2, COL2A1, F12, JPH1, YWHAE, RAB6B, NDUFA12, PGAM2, FAM162A, MRPS14, NDUFAF4, SUMO1, THBS1, NUDT21, CLASP2, CBFB, ARPC1B, HNRNPL, APOO, CIAO1, CLASP1, ELAVL1, SRL, MED10, ARHGEF1, KRT18, DNPEP, CASQ1, ADCK1, PITHD1, PSMA2, DCPS, RAB4B, STXBP1, VPS45, LMAN1, KRT8, KRT19, ACTR2, MAGOH, CD302, TARBP2, FDX1, COG8, CCT7, ATP2A3, FKBP4, EXOC2, RPS11, SURF1, CDIPT, NEFL, CNOT3, PDK1, CYB5B, UQCRC2, MAN1A2, GPN1, ERH, IDE, ABCB8, ARHGAP1, LPL, ACTN1, HTRA2, DERL1, RPL7L1, C2, AK1, RALYL, TFE3, CETN1, ANK1, SNX14, INPP4A, ASS1, RPL18, NUDT6, UBE2I, EXOSC10, EFEMP2, PDLIM7, SNRPD2, SOD1, MAN2A2, P4HA1, COL1A1, SUCLG1, TBCB, RNH1, CBX3, AOC3, UBL5, EED, DVL1, KERA, SPEN, DHRS3, SDHC, CCAR2, SLC37A2, MVD, RYBP, SMC2, CRKL, DYNC1LI2, CDC37L1, CKM, PDAP1, PRPF19, HSPA14, NUP88, SPARCL1, TRAM1, HLA-DMB, AK5, SMAD2, SUOX, JAGN1, EIF3H, WNK1, SHMT2, GALE, MAP2K3, PMM2, ALDH4A1, ITSN1, IST1, ARF5, VPS41, D2HGDH, PTP4A2, KRT17, GOSR2, CSRP3, GBE1, RPL10A, GRHPR, TNNT3, SLC25A35, USP13, PSMD11, POLR2J, EIF5B, EIF2A, FMOD, CSRP2, EIF3B, CFL2, PHEX, SSBP1, PMPCA, HSPA8, ANK3, QPCTL, TRAP1, NASP, CHAD, ISCU, TIA1, CAV2, PFN1, MYH3, NDUFS3, MYOM3, TOMM34, CPSF7, PDXP, RAD50, NELFE, UBLCP1, TAB1, CS, PHPT1, COX15, BOLA3, RAB1B, PHKB, SETD7, NDUFS1, PCBD1, FLNB, PRDX1, SPIN1, DTNA, TMEM165, NUP107, DNMT1, HHATL, PXDN, SGCA, CST3, SERPINA1, COL11A2, SMC3, CHID1, TRRAP, SLC25A13, LMCD1, TBL1XR1, OGFR, RAB3IL1, CHUK, OBSCN, STAG1, RGPD1, RAB10, MRC2, PIH1D1, UBE3A, SLC44A2, FAM50A, SRA1, MATR3, GMPR2, PRRC2C, MECP2, GRB2, BHMT, RAB5B, STK38L, MYO6, APEH, ETFA, ULK1, TAX1BP3, FBN1, RAB2A, TTN, DLST, SUCLA2, RPA1, LTBP2, MYOM1, SSC5D, SNRPB2, CNPY3, BCAT2, THTPA, MYO1C, PLCH1, AAK1, ADH1C, FEN1, H4C4, HSPB1, ENOPH1, PPP2CA, WDFY4, GFM2, DHRS7C, RANBP1, ATRX, TUBB4B, EPX, UBA2, HAPLN1, MMP2, TOP1, CCDC47, TRDN, MORC2, LTBP4, MLIP, TXLNA, SAR1A, RPS18, SYNE2, ARL1, FNBP4, ANXA5, CD5L, GJA3, CHORDC1, MFAP4, CHAC2, DNAJA2, RHOA, VAPA, RNPEP, MIA3, SLC25A4, BAZ1B, RRAGA, CAPRIN1, PPIL4, RPL3, PPP2R5E, MCCC1, TRIT1, CMPK2, PFKFB1, ENDOG, TXNDC9, SRPRB, YTHDF2, CORO1C, APOD, CD9, CAB39, BIRC6, TRA2B, MFAP5, THUMPD1, FBXL13, FAR1, RPL35, RGPD6, MRPL2, APMAP, ACTN2, SSR3, KDM5C, JUND, PROCR, SORBS3, ALCAM, MTA1, TAP1, MAP1S, HAGH, MANBA, STAC3, DDX19A, ITGB1, NID2, DDOST, CAV1, DCK, MOB1B, PHKA1, GMPS, LASP1, ZWILCH, NAA50, COL18A1, POLB, MATN4, C4B, RPL23, DAD1, MPST, SENP3, ACO2, CMPK1, KLHL40, DNAJA3, HEXIM1, DYNLL2, COX7A2, GSTCD, THOC2, THOC7, SEH1L, MRPL3, SNRPD3, TRIM54, ACAT2, COG3, ADAR, CRELD1, EIF3L, TRIOBP, MYOZ3, NDUFB11, FGB, TMEM106A, AIMP2, LANCL1, PHKG1, CIRBP, PGM1, HDAC1, ATP6V0A1, NUP188, DDX27, ITIH3, KRT35, NOP14, VPS29, WTAP, PLIN4, XPR1, SLC2A3, WDR33, PEPD, FOXK1, ADIPOQ, GSTM1, PDXK, ADO, FITM1, RUFY1, APCS, IER3IP1, MAN2B2, SMTNL2, MYCBP, SCN1B, HSPA5, TMED9, RPS6KA1, ARRB2, DSTN, RGPD8, RBM17, OAT, MIF, LGALS3BP, GC, EZH2, AP3M2, IARS2, TRIP6, NUP133, ARFGAP3, ACYP2, HPCAL1, AEBP1, TNNC1, RBP4, VKORC1, SAMM50, MARK3, UBE2O, PTGES3L, COL5A1, PTK7, WDR3, TMEM65, HACL1, RGPD5, TOLLIP, DLG1, PCCA, TCEA1, DDX17, SLC25A42, RPLP0, HNRNPK, SIGLEC1, GSTA3, QPRT, SMU1, EIF2B1, RPL7, LIPE, XRCC6, CNPY2, RPIA, PREB, TIMM10, SMARCC2, DHRS4, CDC42BPB, CXADR, HSP90B1, STBD1, POLD2, COX5A, ABHD11, NEK9, SCFD2, CMBL, FTSJ3, HSD17B10, C4A, AMPD3, WBP11, SLC7A5, WDR91, ACTR1A, TPX2, RBM15, LPCAT1, LEMD2, CSNK1E, RPL24, TFRC, QDPR, NFYC, SEC61A2, ACTR10, IGF2BP3, ATG3, COL4A1, BOD1, NFKB2, NUCB2, IFIT1B, EHD1, ARFIP1, ARPC3, VPS18, EPHA2, ABCF1, EEF2, COBL, GPD1, MEPE, EFHD2, SEC63, NDUFAF2, LDHB, NME1, ARF3, UBA5, AMPD1, RPL26, IDH3A, SPRYD4, MYOT, HSPB6, CCS, PSMD10, CRP, ILK, CACNA2D1, MYOZ2, TUBA1B, PABPN1, KRR1, SORD, ABHD12, PRKAB2, CHMP5, MCM7, PDS5B, TOE1, DCTPP1, CHP1, GNL3L, UQCRB, TIAL1, CORO6, FASTKD4, EEF1G, AKAP12, SAMHD1, SUPV3L1, PLTP, PUM1, TATDN1, MSRB3, ODF2L, SOD3, ECH1, SPP2, TPM3, TBC1D10B, DYNLL1, ALDOC, MAP2K4, ALPK3, HERC2, RFC5, RNF123, DNAJC7, PBXIP1, CANX, CNNM3, ZFP91, SGCD, PPP1R3A, PSMB5, SCOC, SERPINF1, TMED4, EMD, SRSF9, SMPX, M6PR, BTBD1, SQSTM1, DPH1, PDIA4, IFRD1, GNE, GOT1, DTL, ACTN4, CDK6, IL1RAP, TBP, ERLIN1, SMYD1, UHRF1, RANBP6, PIK3R1, FHOD3, GNAI1, RHOJ, PCNA, SRRT, SUMO3, CORO7, MTO1, CROT, PPTC7, LAMTOR1, HP1BP3, MIPEP, ALDH2, COX7B, PEX19, PYCR2, ADNP, UAP1, PRPF31, CAMP, CLEC11A, MPO, INTS6, CENPV, SRSF3, TSC22D1, LYSMD2, EPDR1, CTSD, FYCO1, STRN4, LUC7L3, ECHS1, ANXA11, ALDH9A1, TMEM38A, APOBEC2, SMARCC1, NUCLEOLIN, SF3B4, GRWD1, FTL, ITGA7, MRPL24, NDUFA13, CAPZA2, RPS24, CMAS, NRM, TBCC, SRP14, HSP90AA1, SNTA1, ERGIC3, FKBP9, PGGT1B, IPO7, SRPX2, ZYX, KCNAB2, NUP37, NUMA1, LARP7, RAB8A, LRRC59, GALM, RBM39, ME2, MAPK1, IPO13, RPN1, RAN, U2SURP, NACA, STARD7, EXOSC5, PDCD6, SEPHS1, COX4I1, EIF3J, NCBP2, NENF, USP14, COMT, SART1, RALA, SLC29A1, CD47, RPS14, SOX9, CYC1, IBSP, PARP2, MAP2K2, HNRNPDL, NDUFS2, CD14, MAPRE1, GCC2, OLFML3, HP, CLTC, TIPRL, FABP3, FAHD1, NUP160, FN3K, PPME1, RPS4Y1, CAPN1, TOP2B, EPHX2, TEX264, ENPP4, CTSB, FAM20B, SART3, ASAH1, SLC25A40, NUP85, ABCD3, SLC25A20, GSTM4, RGPD4, MYO1E, BOP1, CAND2, RUNDC1, PRDX3, ZFYVE19, FHL3, RBM8A, WIZ, HNRNPA0, DDX18, NCKIPSD, CYCS, MTHFD1, MIA2, ISY1-RAB43, TM9SF4, GPS2, VDAC2, GPCPD1, ACAA2, GSTM5, DHTKD1, LRRC8A, NDUFB9, HUWE1, SEC13, JSRP1, AHSG, OVCA2, SRP9, TBC1D9B, SYNCRIP, SFXN1, AUH, MYO1B, PSMD12, DUSP23, FAIM, CALU, CLYBL, CEP170, GOSR1, FKBP1A, ADHFE1, CORO7-PAM16, WBP2, TRAPPC2L, GTF3C4, PCCB, ACAP2, UTP20, BDH1, OGN, CTSG, OSTF1, SNX27, ARGLU1, CFH, CAMK2G, HDAC2, NAP1L1, MRPL10, SMTN, UBA1, GSKIP, TNPO2, COL6A6, PSMB7, ST7L, CALR, CKMT2, NFKB1, SAE1, TPD52, PDHX, PRKRIP1, PLSCR1, GPX3, PGAM1, SIRT5, RRS1, RALGAPB, ENO1, MSH2, BZW1, KPNA6, HEBP1, TBC1D32, LYN, CHD4, PPIC, NEK7, USP39, COL7A1, TXN2, RAB14, POLD3, CCT8, TNRC6B, GMPR, PECAM1, TOR3A, PRX, PLA2G4A, EPS15, SLC44A1, MIB1, DFFA, DTWD1, KIFAP3, RAB27B, CTSS, CPQ, DPP3, CHMP2A, SPCS2, RPS13, FABP4, CUL4A, NAA10, NCF4, DOLK, TRA2A, HNRNPM, SCIN, PSMD13, LSM14B, SMOC2, PAM16, PITPNB, NUDCD2, PNN, POLD1, CRTC3, CTH, SCAMP4, ATP1A2, BROX, CSTF2T, AP1S1, ECHDC2, USP5, PIGB, GABARAP, MRPS27, BCL2L13, SND1, KHDRBS1, TOM1, PTGES2, ADD1, PACSIN3, EIF2S2, SSR4, SF3B3, ARG1, FES, TMED10, DMP1, MCM4, RAD21, CIAPIN1, RPL11, KNG1, ORC4, PRKAR2B, RPS6, NCS1, MAP2K1, MYBPC2, TK1, FDPS, HAT1, CTCF, SEPSECS, RPRD2, GNB1, ALDOA, HSPA4L, RTN3, COX6A1, HSP90AB1, IPO4, SAP30, STOM, HACL2, FBL, NAGK, PLBD2, NPM1, RRM1, RPS16, MED13, OSBPL1A, INTS4, BYSL, TFR2, PARP1, UNC93B1, HNRNPA2B1, PTPN1, ATL2, POLR2I, PIK3R4, HK1, BNIP1, DNASE1L1, CPNE1, BRD3, ITPR1, TXNL4B, CAP1, RAB3GAP2, BGN, NT5E, CCT3, FBP2, CSRP1, WFS1, SLC14A1, CLCN7, LSP1, DDX31, HS2ST1, SYNPO2L, INTS3, YIPF5, MAP7D1, DLAT, GANAB, HFM1, ZC3H14, MAPK14, MTHFD2, CMA1, SLC2A1, LIMD2, MPZ, SNRPB, RPL7A, BTF3, DHCR7, ENO2, RPL18A, ACADM, TBC1D17, RAB11B, CTSV, CILP, ARHGEF16, PTPN6, NR2F2, RUVBL1, SLC16A3, NANS, RNMT, CPM, COX6A2, HIBADH, PGD, ASCC1, COL4A2, PCOLCE, COA3, RAB11FIP3, CD34, SCAMP1, ESF1, KRT73, PIN4, NMRAL1, CCT2, UFC1, FLOT2, CDK5RAP3, ATP6AP1, KIF23, CGREF1, ILF2, MPI, RPS15, HSPE1, EEF1A1, ERAL1, ACTA2, BSG, NCF2, ETF1, G3BP1, CILP2, SUMF1, SEC61B, STEAP4, XIRP2, SORBS1, CPS1, RPL37A, COL11A1, CCDC22, TNN, GPAM, COQ10B, SNX1, LTN1, COL3A1, THYN1, TTC38, CP, KIF4A, EIF1AY, CHMP1A, MRPL12, MATN3, MDP1, RPE, MACROD1, SMPD4, HOMER1, RPL15, RENBP, MYO1D, TOMM7, C1QC, PTK2, MCFD2, UQCRQ, EEF2K, B4GALT1, NFIC, CRAT, RING1, TMCO1, HLA-A, TAGLN2, PRPF8, IGF2R, VWA1, CPA3, LAMB2, EZR, CKS1B, NRAP, HMGCL, TMX1, COMP, RPAP1, RPL6, LRRIQ3, WDR46, MRPL4, CCNT1, ARRB1, CLPB, CYGB, PGP, CAD, SYNM, ATXN2, MTA3, TUBGCP4, TEX10, OSGEP, IFITM3, CDK4, GCLM, ATP2B1, CACNB1, LSG1, BCAP31, ALDH6A1, MOSPD1, EMILIN2, SLC30A7, SCRN3, NDUFB5, AGRN, SCRN2, RDH11, ATM, VPS13C, SCARB2, MYOC, MAPT, GPX1, LLGL1, RPS3, NEDD8, PHOSPHO1, ART3, GNPNAT1, EIF2S3, COL5A2, COPG2, UPF2, TMEM97, APOH, CHCHD2, CHCHD3, TCAP, LGALS1, CPT1A, RACGAP1, ATP2B4, NDUFA11, MYL6, CLUH, PDCD6IP, CUL2, MRPS30, ETFB, COL1A2, MRPL1, DIMT1, ARFGEF1, RPL27, PDCD11, RAB2B, FOLR1, NARF, POLR2L, VIM, SPPL2A, ECI1, CACNA1S, LIG1, CACYBP, TMOD4, TIMM17B, STIM1, DDX39B, HAL, RC3H2, YWHAQ, PARP9, MTOR, WDFY1, JMY, NDUFS6, HECTD3, SSNA1, RTTN, ALPL, CUL4B, DNAJC5, LSM2, GOT2, SMPDL3A, CLEC3A, ABCC4, NT5C1A, SCRN1, SGPP1, PLG, ARNT, PEF1, TMEM41B, RAB5C, UGGT1, ENO3, SUB1, PALD1, HSPB2, LAMA2, EEF1E1, VAV1, SUN2, BPNT1, INTS5, PADI2, PLS3, AKAP8L, EIF4E2, RTN2, ASRGL1, GALNS, SSPN, DHRS11, EIF3G, KPNA2, ACTA1, XPO1, MON2, MTM1, TMEM11, MRPL46, RPLP2, NUDC, TCP1, NME2, ANXA4, COQ4, PSME3, VASP, PIP4K2C, TKT, SRSF7, NAA15, ENTPD2, STAT1, HK3, STRAP, ANGPTL2, RBM27, KIF2C, TAPT1, RPL5, PIN1, COX7A1, UGDH, RPL13A, PFKM, RNF213, ATOX1, RIPK1, TNNC2, CBR4, ABCF2, NCSTN, BIN1, PRTN3, GIT2, RPS9, EHD2, PPP1R10, TLN2, PDGFRL, GINS2, LEO1, HNRNPU, STAU2, KCTD12, NCF1, HMGN1, RABEP2, PRKDC, RUVBL2, NUDT1, COIL, LDB3, PIGK, SPP1, ACAD8, ITPA, RBBP7, RPL31, ZDHHC5, NAP1L4, PDK4, DDX50, ATP6V0D1, SF3A3, DUSP3, GSDMD, NCK1, ASCC3, AP3D1, KRT79, ACACA, CNOT2, RPS15A, ARID1A, RNF31, TSPAN7, SEC62, ALG5, TRIP10, VWA8, YBX2, ARPC2, MYO5A, LMX1A, MAX, CFP, PGK2, NACC1, RHOF, MYOZ1, RDH10, KGD4, LYZ, RGPD2, MYBPH, OSBPL9, EIF3K, PKN2, METTL3, DHPS, STK24, CTBP1, YTHDF1, TMPRSS13, BCAM, IREB2, PITPNA, GTF2F1, CAND1, ASPN, LPP, DNAJC8, BCL10, SPR, DDRGK1, PKM, JPH2, ME3, IFI44L
Column: Table1.xlsx-ST5b_DEP_discovery_1589-Protein

Genes (32): MMP2, ATP1A2, DHRS7C, MLIP, CYGB, PLCH1, AMPD1, CACNA1S, TRDN, ACTA1, COL6A6, CKM, COL1A2, CAMP, OMD, UNC45B, MPZ, CASQ1, DTNA, MYL1, LYZ, SPARC, SRL, C4B, MYH4, RGPD6, TNNT3, CKMT2, MGP, NRAP, ASPN, LDB3
Column: Table1.xlsx-ST7_RNA_protein_overlap32-Gene_Protein

Genes (10): SPARC, ATP1A2, ACTA1, TNNT3, COL1A2, RGPD6, PLCH1, CASQ1, MPZ, C4B
Column: Table1.xlsx-ST8_gene_metabolite_81-g

Genes (23): DTNA, ACTA1, PLCH1, C4B, LDB3, COL6A6, TNNT3, CACNA1S, AMPD1, UNC45B, ATP1A2, MYL1, COL1A2, MPZ, NRAP, CKM, ASPN, OMD, RGPD6, MMP2, CKMT2, MGP, SPARC
Column: Table1.xlsx-ST9_protein_metabolite_164-g

Genes (24): SOX10, SATB1, SIRT1, YY1, FOS, FLI1, EP300, SP1, SRF, CEBPZ, MYB, KLF11, HDAC1, VHL, EGR2, RFX1, CIITA, NFKB1, RELA, HDAC2, AR, RFX5, JUN, STAT6
Column: Table1.xlsx-ST10b_TF_hub_26-TF

Genes (5): SPARC, COL1A2, ACTA1, MPZ, C4B
Column: Table1.xlsx-ST10b_TF_hub_26-gene

Genes (87): MMP9, TEK, PPARA, TPI1, CA9, FN1, CDH2, FABP4, PPARG, TNC, VEGFA, CDH5, ANGPT2, HK2, DLL4, ALDOA, LDHA, PGM1, ELOVL1, THBS2, CDH1, PKLR, NOS3, LDHB, COL5A1, COL1A1, GAPDH, SNAI1, PDGFA, FLT1, ACTA2, PECAM1, PKM, VEGFC, ZEB1, SPP1, KDR, SPARC, BNIP3, PDHA1, PFKL, LOXL2, CPT1A, MMP14, NOTCH4, BMP1, ACACA, LOX, FABP3, ACACB, NDRG1, VEGFB, ACOX1, VCAN, SLC2A1, DLAT, FGF2, COL3A1, SREBF1, SNAI2, HIF1A, LUM, ENO3, PGK1, HADHA, ITGAV, ENO2, TWIST1, CPT2, SCD, MMP2, GPI, POSTN, VIM, ENO1, ACSL1, ANGPT1, TGFB1, COL1A2, FASN, PDGFB, ITGB1, THBS1, COL5A2, ZEB2, HADH, DCN
Column: Table1.xlsx-ST11c_Fig2G_genesets-Gene

Genes (6): ATP1A2, SPARC, MPZ, COL1A2, C4B, TNNT3
Column: Table1.xlsx-ST12a_GSE_direct-Feature

Paper: PMC13770802
